Paper: PMC10974871
Gene lists read by software from the paper's tables and supplementary files (Rummagene). Names were converted to human gene symbols, whatever the organism studied; row order is not kept.

Column: viruses-16-00359.nxml-Table_1-Gene
Genes (7): AQP3, ARHGAP27, ELF5, IFNAR2, LIMD1, OAS1, UPK1A

Column: viruses-16-00359.nxml-Table_3-Gene
Genes (5): AQP3, ARHGAP27, IFNAR2, OAS1, UPK1A
